Paper: PMC13634430
Source: Rummagene, which extracts columns of genes from supplementary tables. Genes are given as human symbols even where the study used another organism, and not in the table's order.

Column: v1.xml-Table_1-Antigen
Genes (6): CD163, CD4, CD68, CD8A, CXCR5, FOXP3
